Source: Rummagene, which extracts columns of genes from supplementary tables. Genes are given as human symbols even where the study used another organism, and not in the table's order.

Genes (5): LTC4S, PTGES, GAPDH, LTA4H, AKR1C3
Column: 1477-7827-9-27.nxml--Gene
Caption: mRNA expression was quantitavely measured by real-time RT-PCR for LTC4S, LTA4H, PGES, PGFS and EDN-**1**  Oligonucleotide sequences used for RT-PCRGAPDHLTA4HLTC4SPGESPGFSEDN-1SV40 T-ag

Paper: PMC3056776
